Paper: PMC7053379
Source: Rummagene, which extracts columns of genes from supplementary tables. Genes are given as human symbols even where the study used another organism, and not in the table's order.

Column: Table_1.XLSX-Table_S1-Table_S1_Differentally_expressed_genes_in_moDCs_stimulated_with_αGalNAc_compared_to_control
Caption: 378 genes, and reduced expression of 728 genes (1106 DEGs in total; Figure 2A, **Table S2**)  Click here for additional data file
Genes (43): IL36RN, SERPINB2, IKZF3, SMOX, HRH1, RGS1, GZMB, BLNK, BMP6, MMP10, HSH2D, PMP22, GNLY, AREG, C5AR2, NCS1, MMP19, CRLF2, IQCN, CAVIN1, HDC, IL33R, BTG1, EREG, IL12B, GEM, DDIT4, CCL22, GATA2, ADO, MCTP2, GPR157, RFLNB, MMP1, HBEGF, LFNG, DUSP4, COL5A3, TAMALIN, CD200R1, MARCHF1, LBH, SLC16A10

Column: Table_1.XLSX-Table_S2-Table_S2_Differentally_expressed_genes_in_moDCs_stimulated_with_GalNAcβ1-4Gal_compared_to_control
Caption: 378 genes, and reduced expression of 728 genes (1106 DEGs in total; Figure 2A, **Table S2**)  Click here for additional data file
Genes (1063): AKT2, PTP4A3, AGRN, RAB5IF, PIK3R6, TMCC2, CD40, LRRFIP1, NBEAL2, FBXW5, ZNF844, ATP5F1D, PNPLA6, GALK1, HBEGF, DAGLA, GNG4, TENT5C, CCL4L2, SMAD7, PRAG1, RPL38, GFOD2, SREBF1, MRPL54, UQCRQ, RTF1, H2AX, SEC62, EMP1, SPI1, FAU, CPSF1, CXCL2, ENPP4, GPR183, PLXND1, IFIT3, RNASEH2C, WRNIP1, TMEM219, MT-ATP8, LTV1, TMCC3, HSPB1, CNOT3, NASP, BTG3, CMPK2, WIPF2, TRIM21, RHOBTB3, SLC16A10, POLD1, ZMYND8, SH3GL1, ZNF461, INF2, ADAM8, HLA-DPB1, SOCS1, RFX1, CST3, MRPL57, SNAI1, RHOG, CFAP410, FLII, NDUFA11, DDX18, DDX54, AMZ2, IRF5, MRPL32, RFLNB, PKD1, SLC15A3, GM2A, TTC7A, GPC4, AP2A1, TRUB1, S100A6, SDF4, BRPF1, FBXO6, RND3, CSRNP2, PNISR, FUOM, SDHAF1, PDLIM2, SMARCA4, MYH9, CHST13, SELENOO, FKBP8, ATOX1, EIF5AL1, SLC27A3, CD38, MYLIP, CTSL, EIF5B, CHMP1A, IL4I1, F11R, GTPBP6, NCKIPSD, IL1B, OSBPL5, NRROS, GUF1, GALNT12, FAM135A, PUF60, HLA-DQB2, DDX23, GCHFR, DEPDC5, RPS19BP1, RASAL1, MSC, PLEC, IL7R, TAF1B, ST13, GPR35, DCTN1, LDHD, CHAC1, LAMTOR4, DPP4, POLR2G, P2RY2, LBH, DNMT1, S1PR4, HCST, HOOK3, ROGDI, AP5B1, SUGT1, E4F1, NOD1, CTDP1, ISYNA1, CTDNEP1, AQP9, TUFM, NSUN3, FZD2, OTULIN, ZNF84, LHPP, DUSP8, WDSUB1, RHPN1, HBB, CAPN15, POLR2K, COPS7A, TSC2, CARM1, EREG, MICALL2, CD8A, ARHGEF1, BLNK, SELENOS, PPRC1, DNAJC4, ALDOA, TMEM259, CASP5, DHX37, INPPL1, SLC12A9, HLA-DQB1, ATP6V1D, MALT1, MRPL52, UBA1, FAM174C, IL12B, ITK, LYSET, SOD2, CDC37, ZSWIM8, RGS1, IDH3G, ACAA1, RAP2A, KATNIP, DDRGK1, PITPNC1, ADA, CASP3, NOP58, MAMDC4, ABR, RBMS1, FNDC10, ID2, EDC4, FNTA, PRRC2A, TRAP1, OSTM1, CABIN1, GPAA1, TIMM8B, DDX52, IL36B, CAMK1, DUSP10, NDUFAF8, MVD, RHOT2, MPHOSPH6, HDAC5, MMP1, UQCC3, PPP4C, TNFSF15, AK4, UROD, RBCK1, LRP1, PDLIM4, PIGX, RGS19, ENTHD1, RGS2, APRT, MRPL55, CIAO2B, EEF1D, YTHDF3, RPS19, ABCA2, PDCD5, NDUFS7, VPS9D1, NDUFS8, SCYL1, API5, ASB6, LONP1, AP2A2, SMG9, HSPG2, ATP2B4, RPL32, HFE, GRK2, SMYD2, FASN, PTPN18, MERTK, ZNF789, CXCL8, ABHD8, FAM107B, HNRNPL, IKZF3, GPR55, RNF126, KCNQ1, EGLN2, MINDY2, APIP, ZNF791, GBP5, SCAND1, VPS4B, SATB1, LPL, NUCB1, OTUD7B, PLAT, VRK1, TOGARAM2, CLN3, PDCD4, CAVIN1, PIEZO1, EDN1, EHD1, COX14, ACAP1, SH3BP1, PAQR3, SERTAD1, FMO4, SEPTIN9, ZFAND2B, VCPKMT, CHID1, NR1H3, KLHL25, PTMA, TAOK2, PRKD2, IDH3B, AUP1, ZNF514, ZBTB17, PYCARD, RGS14, MAP3K20, DHRSX, CIB1, DDX50, DNPEP, SYVN1, ATF3, STRBP, IL33R, JUNB, C5AR2, STAB1, COMMD3, PSMA2, WRAP73, PEMT, TACC1, IL10, CENPC, GUK1, PRELID1, KRT17, FAAP20, ADCY7, PHLDA1, IER5L, INPP5K, CXCR1, PIGM, RSL24D1, PLOD1, SDF2L1, ITPRIPL1, CLUH, ENG, KIF15, TLN1, MPND, TSPO, CCNG2, RELL2, GAPDH, SIPA1, PPP6R2, ZNRF2, HEATR3, JUN, COASY, LRCH4, BCL3, RPL10, CXCR4, IL27, LHFPL2, NSMF, FUNDC2, S100A11, CDA, GGT5, TSPAN32, PELI2, DPAGT1, MRPS34, MCTP2, GADD45A, C2orf76, SLIRP, ATP5MC2, DEDD2, RRAGD, SLC8B1, NIPSNAP2, TRIP6, VAV1, SLC12A7, CCNQ, NPL, RPL8, KCTD7, ADPRS, SSBP1, IL6, HDC, PTPN23, LY75, MAP3K11, KCNA1, NIBAN2, BCAR1, MAP3K6, SOX13, ITPKC, SGTA, SNRPB2, AKAP12, DVL1, DNAJC10, COL5A3, RASGRP4, SORBS3, ZNHIT2, RNF125, ZNF487, CCL5, PML, TOR4A, PGRMC2, SLC66A2, ATP10D, MRPL28, SENP2, POLK, TPGS1, TP53I3, CIRSR, PSMB1, IMPACT, PFDN5, MUTYH, AAMP, HLA-DRB1, HLA-DMA, RAB12, TMEM134, ENDOG, QTRT1, TAF3, AP3D1, SLC25A29, DNAJC8, TNIP3, RIPK2, C1QC, TMEM120B, IL36RN, PPP1R9B, CHPF2, ARSA, SIRT6, SMPD4, SLC2A6, BCL10, SLC16A3, LSM4, TGFB1, FIBP, MNMIP1, ACBD5, CHST7, KNOP1, SIGLEC1, TNFSF9, ZNF787, ESF1, NCOR2, HGS, ORC3, OPLAH, TRPM2, GEM, KIT, STK32C, TRIM11, CYP7B1, MSR1, NDUFV1, EDF1, KLF6, TMEM160, AP1S3, CREM, MET, TAF13, RGCC, CYB561A3, TLNRD1, MGAT4B, TIMP3, ACOD1, PHLDA2, BEST1, NT5E, LRRC8B, PYGB, BTG1, TUBGCP6, COX8A, NAPA, PRPF39, LIMK2, SBF1, SMG5, TXN, CYC1, TRAPPC14, RAP1GAP, RNF166, FES, PLXNB2, MCRIP2, FJX1, SLC25A39, NINJ1, ACE, NR4A3, TSPAN4, CALU, AP3S2, NRGN, RPS3A, ZFTRAF1, DUSP4, LGALS1, CKS2, SAP18, KCTD2, ZNF316, AGPAT3, SPATA2L, TUBGCP2, INHBA, ARHGAP27, OCSTAMP, ALDH1A2, RANBP9, FASTKD5, R3HDM4, SAT1, TRIM8, TLE1, RABEP2, KDM8, AHR, SLC31A2, ARHGEF10L, PPP1R37, ABCB8, SOX4, CSRNP1, MAP1LC3B, MYO9B, EXOSC5, RPS5, CCND3, TNFAIP2, CYB5A, ZNRD2, GMFG, CSF1R, CIZ1, TNK2, SSNA1, RALY, HSF1, MAD1L1, KIN, PRPF19, CKB, KIFC2, JUP, AP1M1, SNX22, MYO1F, EMP3, MMP19, MOB3C, HK3, CIC, LMF2, TP53I13, RPL35, TYROBP, SYTL2, PGAP6, FABP4, PLD3, TNFRSF9, BORCS7, DCXR, RPL30, GPNMB, CUTA, CORO1B, GNB2, ZFYVE16, OGDH, VASH1, ZNF865, AGPAT1, LRFN4, ADAM15, FERMT3, NCF1, CENPU, CCL4, STAC, RPS27L, DIXDC1, STARD10, MSANTD3, PPDPF, EIF4E, STX2, SRGN, SH3TC1, SCRIB, HNRNPA2B1, NAGPA, CEP135, RPS6KA4, PTX3, ALOX5, ALG12, HNRNPA1, SH2B2, ANP32B, MCM5, EEF1B2, U2AF2, CD109, TRIM14, HM13, DUSP2, ARHGAP45, ITGA4, ATPAF2, SCO2, NUBP2, SPP1, BMP6, TICAM1, RHOH, IFIT2, TMEM94, NDUFB11, MLC1, GPX1, ATXN7L1, CARD9, RAB3GAP2, ZNF608, CHCHD7, CYTL1, CRABP2, UQCRC1, INPP5D, GRN, UTP23, COMMD6, CTIF, CDKN1A, DNASE1L3, EAF1, OSGIN1, FSCN1, YIF1B, IL23A, NDUFB7, POLR2J, IFIT1, PTGIR, MAP2K2, DGKZ, GCSAML, TMUB1, LSM5, IL1RN, HNRNPD, GTF2F1, EIF2AK3, PSMD8, SLC25A11, CA11, RPL3, ARHGAP4, MAPK3, B3GALT6, IFFO1, SLC35G1, RNF181, ANKRD10, SBNO2, KLRD1, RBM42, TFEB, PRORP, TSC22D4, CD37, RPS6KA1, AURKAIP1, CSGALNACT2, BCL2L11, RPL13, TOP1MT, ENTPD6, HCK, AKAP8L, DDI2, FBXL15, SLC4A7, TCEAL9, LIMD2, TBCEL, P2RY6, MIS18A, MTRFR, CLTB, WDTC1, RPL37, MT-ATP6, TIMM13, FOXQ1, LUC7L3, C1orf122, UBA52, HCFC1R1, NSA2, CLPP, PLAU, C19orf53, ARPC1B, RPL10A, IGF1R, CCSAP, GADD45GIP1, UNC13D, NAA38, LITAF, NECTIN2, NDUFB10, YWHAH, KMT2B, C1QB, ANXA1, MMP10, FBRSL1, RPF2, AP4E1, ATP13A1, METTL26, BLOC1S6, ZNF140, DMPK, HAGH, CCAR1, SH3BP5, TMEM147, MAF, BAHCC1, HSPA1A, VPS51, AKR7A2, TNFRSF14, UBALD2, MCOLN1, PDE4B, JARID2, PAFAH1B2, NFYB, CYBC1, GCNA, FAAP100, FBXL6, MOSPD1, AGPAT2, OTUD6B, STK11, CDR2L, TRAF3, STXBP2, MT2A, AP3M2, ASCL2, ZSCAN12, DUS1L, COPE, HERC6, FHOD1, IRF2BPL, RCAN1, RELB, NRIP3, PRKAG2, FMNL1, MEFV, SMPD3, CAPN1, ITGAV, FBP1, ANKRD9, PHETA1, AKT1S1, RBM10, FGD2, HEATR5A, GDPD5, MRC2, HPS6, SLC37A4, EEF2, HDAC2, FPGS, SLC7A5, ISG15, KLRF1, MPHOSPH8, FAM78A, DOT1L, ZC3H12A, G6PD, CNN2, PABPN1, TAF10, UCKL1, ACTR1A, KCTD18, CRY1, S100A9, MBD3, BAX, CLEC11A, SREK1IP1, SLC17A5, LSS, UFD1, LYZ, TIFAB, CEBPB, BATF3, TNFRSF11A, IDH2, PVR, ISOC2, SYNGR2, TM4SF1, DACH1, GMIP, RPTOR, ASAH1, DLAT, DAB2, TRIM3, ORAI1, ZCRB1, UFM1, B2M, VAC14, PACS2, PFKL, MRTFA, DHX58, CORO1A, KIFC3, ABHD17A, RITA1, CDK2AP2, RIN3, HELZ2, MIIP, ELOB, ADISSP, PMP22, REX1BD, MRPL41, RUFY4, GPT, LRP3, FURIN, BCKDHB, NKAPD1, TYK2, AMPD2, KBTBD6, DBNL, JCHAIN, ADGRB1, TMA16, E2F4, POLR2L, CD74, ZNF710, CSNK1G2, IL15RA, CPEB1, FBXO33, ARAP1, GPI, ZCCHC9, RPL36, COMT, ABCA7, MANEA, SLC25A1, XPO4, MYO1G, ABHD11, CBLB, GPR157, RPS7, XPO6, P2RY1, DNAJC14, KLF5, DOK2, UBR4, RPS15, ZMIZ2, PAM, UNC93B1, FBXO44, CREG1, EVA1B, EPN1, HMGN2, RND1, MAP1S, NIT1, EDEM1, SHISA5, TEX30, EXT1, PALS1, DTX2, PAXX, MFSD2A, POLD2, LAMB2, ANAPC11, STK40, AREG, MAN2B1, ABCD1, HNRNPA1L3, LAS1L, TMEM44, GPS1, PKD2, ARFRP1, CCDC124, SLC52A2, ZNF432, ANGPTL4, FTH1, CWF19L2, ZSCAN22, TRIM28, SRSF7, RNH1, CSF2, OASL, ATP6V1A, ARID5A, MARCHF1, CFD, SOWAHC, ORAI2, MICOS13, BCL11B, TIMP1, MRE11, LILRA5, MAD2L2, ZC3H8, CSK, CLEC4G, ATP5MJ, PPFIBP1, TMEM38B, EXOC7, IMPDH1, SELENOK, MBD1, FUBP3, CD207, GAA, MZT2B, TKT, TBC1D8, IL16, VPS28, CRBN, LIMS2, TBC1D4, HSPA4L, IER3, EIF3K, CLC, OLR1, ZNF672, SLC75A1, MAP4K1, NOC3L, VEGFA, UBR7, ABLIM1, CD46, GRAMD2B, IL21R, BCL6, RHEB, HSPE1, ICAM3, BLVRB, CRELD2, ACP2, ACOT7, MROH1, AQP3, TYMP, LDB1, ANTKMT, DLST, JOSD2, PGLS, HLA-C, ASCC2, CYTH4, UGDH, TSG101, CDK10, IL2RA, FLNA, WBP4, WDR12, PNPLA2, CCL2, SH3GLB2, PPP6R1, CEBPD, CRLF2, LTC4S, ITPK1, PCNX3, BRAT1, TNFRSF1A, CSF1, ETV3, IRF7, SNAPC1, CYBA, MBIP, PPIG, GK, MRPL4, MXD4, PGP, PTOV1, MT-ND2, LRRC69, GALNT18, FDX1, CCL22

Column: Table_1.XLSX-Table_S3-Table_S3_Differentally_expressed_genes_in_moDCs_stimulated_with_αGalNAc_LPS_compared_to_control_LPS
Caption: 378 genes, and reduced expression of 728 genes (1106 DEGs in total; Figure 2A, **Table S2**)  Click here for additional data file
Genes (33): BATF, TRAF1, ANKRD33B, GPAT3, CYRIA, BEST1, MYO1G, MARCHF1, OGFOD3, ECE1, NLK, MAP3K14, ADO, ZNF117, MAMLD1, MXI1, OSGEPL1, AKAP5, GPR157, ACOX3, COL5A3, ZBTB1, ABTB2, MANEA, ZNF639, C1QTNF1, BLNK, RAP2A, LPAR6, GPR132, DDIT4, CRLF2, NDP

Column: Table_1.XLSX-Table_S4-Table_S4_Differentally_expressed_genes_in_moDCs_stimulated_with_GalNAcβ1-4Gal_LPS_compared_to_control_LPS
Caption: 378 genes, and reduced expression of 728 genes (1106 DEGs in total; Figure 2A, **Table S2**)  Click here for additional data file
Genes (43): GPR157, COL5A3, MARCHF1, CXCL2, DGKE, IFIT2, MAP3K20, IL7R, SFMBT2, RND1, NR4A3, MITF, ZNF117, IFIT1, CRLF2, TLCD3A, PHLDB1, IFIT3, TNF, IL36B, TNIP3, MAP3K14, IL6, CLEC4F, ETV3, GNG4, CAVIN1, PIK3C2A, CCL1, IL12B, TTYH2, STEAP4, TNS1, IL23A, TNFSF9, PTGER3, CMPK2, TRAF1, BTG1, ACOD1, LYRM7, CLEC4A, DUSP6
